Gene lists read by software from the paper's tables and supplementary files (Rummagene). Names were converted to human gene symbols, whatever the organism studied; row order is not kept.

Genes (17): AK1 CASP1 CHP1 F2R FCGR2A GNB5 HMOX1 IFNGR1 LYN MYD88 NCF2 PRKCD RAC2 RHOB TLR1 TNFRSF1A TYMS
Column: 12883_2023_Article_3459.nxml--Genes
Caption: all overexpressed in the low when compared to the high seizure frequency groups (Table **4**)  Leukocyte Differentially Expressed Genes (DEGs) comparing low and high temporal lobe epilepsy seizure frequency patientsUpregulated in Low compared to High seizure frequency TLENCF2HMOX1RHOBFCGR2APRKCDRAC2TLR1CHP1TNFRSF1AIFNGR1LYNMYD88CASP1Upregulated in High compared to Low seizure frequency TLETYMSAK1F2RGNB5

Paper: PMC10759702
